Paper: PMC10267510
Gene lists read by software from the paper's tables and supplementary files (Rummagene). Names were converted to human gene symbols, whatever the organism studied; row order is not kept.

Column: LSA-2023-02078_TableS2.xlsx-Tabelle1-Supplementary_Table_2
Genes (20): UMOD, WT1, PDZK1IP1, FOXI1, AQP2, SLC8A1, SCNN1G, KRT18, SLC26A4, SLC4A11, SLC4A1, SLC12A1, LRP2, KRT19, TRPM6, CLCNKA, ALDOB, SLC12A3, CLDN10, CALB1
